Paper: PMC4395386
Source: Rummagene, which extracts columns of genes from supplementary tables. Genes are given as human symbols even where the study used another organism, and not in the table's order.

Column: pone.0123979.s002.xlsx-Up_shpkp3-2-GeneSymbol
Caption: to be in pathways regulating inflammation were identified in the microarray (S1A Fig and **S2 Table**)  Alterations in gene expression upon PKP3 knockdown in FBM cells and functional classification of the altered genes.Compiled data with complete dataset, differentially expressed genes and functional classification of altered genes observed upon PKP3 knockdown in FBM cell line.(XLSX)  Click here for additional data file
Genes (1259): AARS1, AASS, ABCA3, ABCC4, ABCG1, ABTB3, ACACA, ACAT1, ACBD4, ACD, ACLY, ACSL1, ACSS2, ACTA2, ACTL10, ACTMAP, ACTN4, ACTR1B, ACVR2B, ADAM11, ADAM15, ADAM22, ADAM8, ADAMTSL3, ADAP2, ADAT2, ADGRA2, ADGRE2, ADGRG6, ADGRV1, ADORA2A, ADTRP, AFAP1L1, AFAP1L2, AFDN, AFMID, AGAP2, AGO4, AGRN, AGTPBP1, AIF1L, AK2, AK7, AK8, AKR1E2, ALDH1L2, ALDH4A1, ALDH5A1, ALDH6A1, ALKBH6, ALOX12, ALOX5AP, ALPK1, ALS2CL, ANKFY1, ANKRD13B, ANKRD27, ANKRD6, ANKZF1, ANO9, ANXA3, AP2B1, APOBEC3G, APOC1, APOL3, APPL2, AQP1, AQP3, ARAP2, ARFGAP1, ARG2, ARHGAP4, ARHGAP45, ARHGAP8, ARHGDIB, ARHGEF1, ARHGEF16, ARHGEF2, ARHGEF25, ARHGEF28, ARHGEF5, ARID3B, ARNT2, ARRDC1, ARSI, ARVCF, ASGR1, ASNS, ASS1, ATF7IP2, ATG7, ATM, ATP6V1B2, ATP7B, ATP8A1, ATP8A2, ATPAF2, AURKB, AURKC, AUTS2, AXL, B3GALT4, B3GNT3, B3GNT8, B4GALNT3, B4GALNT4, BABAM2, BACC1, BACH2, BAIAP2L2, BARHL1, BATF2, BATF3, BAZ2A, BBC3, BBS2, BCAR1, BCKDHA, BCL11A, BCL2A1, BEX2, BICDL2, BIK, BIRC3, BLOC1S5, BMF, BMP6, BRD3, BRWD1, BSPRY, BTBD8, BTN2A2, BTN3A1, C11orf52, C11orf65, C19orf12, C19orf33, C1QL4, C1QTNF1, C1QTNF6, C1orf54, C2, C2orf15, C6orf52, C8G, C9orf72, CAB39, CADM1, CALB2, CALCB, CAMK1D, CAMLG, CAMTA2, CAPN1, CAPN12, CAPS, CARD9, CARMIL2, CATSPER1, CBS, CBY2, CCDC191, CCDC71, CCDC74B, CCDC97, CCL2, CCL5, CCN1, CCNE1, CCNL1, CCNO, CD163L1, CD22, CD274, CD2AP, CD82, CD9, CDC42BPG, CDCP1, CDH1, CDH3, CDIP1, CDK19, CDK5RAP3, CDKL1, CDKN1A, CEACAM19, CEBPA, CEBPG, CELF1, CEMIP, CENPV, CEP104, CES2, CFAP20, CFAP263, CFAP300, CFAP65, CFAP74, CFB, CFDP1, CHAC1, CHD7, CHMP4C, CHRM2, CHRM3, CHRNB1, CHST11, CHST13, CHST15, CHST4, CHST5, CHST7, CKMT1B, CLASRP, CLDN12, CLDN7, CMTM1, CMTM3, CMTM4, CNOT1, CNTNAP1, CNTNAP2, COBL, COCH, COG8, COL16A1, COL27A1, COL6A1, COL6A2, COL9A2, COLEC11, COPZ2, COQ10A, COQ8B, COXFA4L3, CPD, CPNE2, CPNE7, CRABP2, CRACR2B, CRBN, CREB1, CRISPLD1, CRY2, CRYL1, CSF1R, CSF2, CSF3, CSNK1G1, CSNK2A2, CSTA, CTAGE4, CTC1, CTH, CTHRC1, CTNNBIP1, CTSB, CTSF, CTSH, CTSS, CXCL6, CYB5R3, CYP27B1, CYP2R1, CYP2S1, CYP2U1, CYTH4, DALRD3, DAPP1, DCAF4, DCAF7, DDR1, DDX19B, DDX28, DDX42, DEDD2, DENND2A, DENND2D, DGKZ, DHCR7, DHODH, DHRS12, DIAPH2, DLG1, DLL1, DLST, DMKN, DNAH14, DNAH5, DNAJA4, DNAJC12, DNAJC21, DNAJC7, DNASE1, DOCK4, DOCK6, DOCK9, DPF3, DPH1, DPY19L3, DRC10, DRC3, DSP, DTNB, DTX2, DUS2, DUSP2, DUSP8, DYSF, E2F4, E2F5, ECE1, ECHDC2, EDC4, EDN1, EFEMP2, EFHD2, EFNB3, EGFL7, EGFR, EGLN2, EHD4, EHF, EIF2S2, EIF3K, EIF4G3, ELAPOR2, ELF3, ELF4, ELL3, ELMO3, EMID1, EML2, ENKD1, ENPP6, ENTREP1, EPB41L5, EPHA2, EPHX2, EPHX4, EPPK1, EPS8L2, ERBB3, ERF, ERMP1, ESPNL, ESRP2, ETHE1, ETS1, ETV6, ETV7, EXOSC5, EXOSC6, EXOSC7, EXPH5, EXT1, EXT2, F11R, FA2H, FAAP24, FABP6, FADD, FADS1, FAM110C, FAM117A, FAM167A, FAM184A, FAM221A, FAM222B, FAM234B, FAM241B, FAM78A, FAM90A1, FANCF, FBL, FBLIM1, FBP1, FBXL20, FBXO17, FBXO25, FBXO27, FBXO32, FBXO34, FBXO4, FCGRT, FCSK, FDFT1, FERMT3, FEZ1, FGD4, FGD6, FGFBP1, FHL1, FLI1, FLII, FLNB, FMNL1, FNDC3B, FRAS1, FUT1, FUT4, FUT8, FXYD2, FXYD5, FYRD1, GAB2, GADD45A, GAL, GALNT14, GALNT18, GALNT3, GARNL3, GARRE1, GART, GAS6, GAS7, GBP1, GBP2, GBP5, GCA, GCDH, GDPD5, GEMIN7, GFOD2, GGT1, GGT5, GID4, GIMAP2, GIT2, GJA3, GJB2, GJB3, GJB5, GJC1, GK, GLS2, GMDS, GNA13, GNA15, GOLT1A, GOT2, GPATCH1, GPBP1, GPC6, GPHN, GPR153, GPR160, GPR162, GPR68, GPSM3, GPT2, GRAMD1A, GRAMD1C, GRB10, GRB14, GRB7, GRIN2A, GRIN2C, GSDMD, GSTO2, GTPBP2, H1-0, H1-10, H3C15, H3C3, H6PD, HAGHL, HAPLN3, HAUS5, HAUS7, HCLS1, HEATR6, HELB, HES2, HES5, HIC1, HINFP, HIP1R, HLA-A, HLA-B, HLA-F, HMGA1, HMGA2, HMGCS1, HNRNPUL1, HOOK1, HORMAD1, HOXB13, HOXB9, HPRT1, HRK, HS3ST1, HS6ST2, HSD11B1, HSD11B2, HSD17B12, HSD17B8, HSF4, HYAL1, ICA1, ICAM1, IDI1, IFNAR1, IFNAR2, IFNGR2, IFT88, IGF2BP2, IGFALS, IKBKE, IL15RA, IL1A, IL23A, IL24, IL32, IL4I1, IL7, INAVA, INHBA, INHBB, INTS11, IRAK2, IRF5, IRF6, IRF7, ISM1, ISYNA1, ITGAM, ITGAX, ITGB1BP2, ITGB2, ITM2C, ITPKC, ITSN2, JAG2, JAK3, JCAD, KARS1, KATNB1, KCNK5, KCNK6, KCNMB4, KCNS3, KCTD15, KDF1, KDM4B, KDM7A, KIAA1549L, KIF21B, KIF3C, KIF6, KIFC3, KISS1, KLC4, KLF13, KLHDC7B, KLHL12, KLHL24, KLHL29, KLHL3, KLHL5, KLRC1, KLRC2, KLRC3, KLRC4, KREMEN2, KRT14, KRT16, KRT17, KRT33A, KRT34, KRT5, KRT7, KRT83, KRT86, KRTAP2-4, KRTAP4-1, LAMC2, LAMP3, LAPTM5, LARP6, LAT2, LCAT, LCK, LCN2, LCP1, LDHD, LEMD1, LGI4, LHPP, LIG3, LIMD2, LIPE, LITAF, LLGL2, LMO2, LMO4, LMTK1, LONRF1, LPAR3, LPAR5, LRG1, LRIG1, LRP8, LRRC75B, LRRK1, LSM14A, LSR, LSS, LST1, LTB, LTBP2, LTBP4, LTN1, LUC7L3, LYPD5, MAB21L2, MACF1, MAN1A1, MAN2B1, MANSC1, MAP3K1, MAP4K4, MAP6, MAP7, MAP7D3, MAP9, MAPK11, MAPKBP1, MARVELD2, MARVELD3, MATN4, MB, MB21D2, MBNL2, MBOAT1, MBP, MCAM, MCOLN3, MCPH1, MCTP2, MDC1, MDFI, MDK, MDN1, MED29, MED30, MEGF8, MELTF, MEOX1, METTL16, METTL25B, MEX3D, MFAP2, MFHAS1, MFNG, MGLL, MIA, MIA2, MICA, MICAL1, MICAL2, MICB, MIF4GD, MITF, MKS1, MLH3, MLLT6, MMAB, MMP14, MMP15, MMP7, MMP9, MNX1, MOB3B, MOCS1, MON1B, MPHOSPH8, MPZL2, MRE11, MREG, MRM1, MRPS30, MSMO1, MT1A, MT1B, MT1E, MT1F, MT1G, MT1H, MT1X, MT2A, MTHFD2, MTM1, MTMR11, MTUS1, MUC16, MXI1, MYH3, MYLIP, MYO1C, MYO1D, MYRF, N4BP1, N4BP2L1, N4BP2L2, N4BP3, NACA2, NAE1, NANOS1, NAPRT, NAT9, NBL1, NBR1, NDRG1, NECTIN2, NEDD4L, NEIL2, NEK3, NEO1, NEURL1, NEURL3, NFAT5, NFATC3, NFE2L1, NFE2L3, NFKB1, NFKB2, NFKBIB, NFKBID, NFKBIE, NIBAN1, NLRP3, NLRP5, NOB1, NOTCH1, NOXA1, NOXO1, NPAS1, NPAS2, NPC1, NPHS1, NPL, NR1D2, NRARP, NRG1, NRN1L, NRXN2, NSDHL, NT5C, NT5E, NUAK2, NUDT17, NUDT19, NUDT21, NUP210, NUP58, NUPR1, NXN, NXPH3, OAF, OCLN, OCRL, OPHN1, OPLAH, OR10A3, OR10H1, OR2A12, OR2A4, ORM1, ORM2, OSBPL2, OSCAR, OSMR, OVOL2, OXCT2, P2RX4, P2RY11, P2RY2, P3H3, PABPC1L, PAIP2B, PAK6, PALM2AKAP2, PAN3, PAPLN, PARD6A, PARP12, PARP14, PAWR, PCK2, PCNX1, PCSK4, PCSK6, PDAP1, PDCD2L, PDCD5, PDE11A, PDE2A, PDIA5, PDLIM1, PDLIM3, PDP1, PDP2, PDZK1IP1, PFDN2, PHAF1, PHF20L1, PHGDH, PIGL, PIGS, PIK3CD, PIK3IP1, PIWIL4, PKN1, PKN3, PKP2, PLA2G4B, PLAAT1, PLAC1, PLAU, PLAUR, PLB1, PLD1, PLD3, PLEK2, PLEKHF1, PLXND1, PML, PODXL2, POFUT3, POLG2, POLQ, POLR1H, POP4, POTEE, POU5F1, PPFIBP2, PPIA, PPL, PPM1J, PPP1R14C, PPP4R4, PRB4, PRICKLE1, PRKX, PRMT7, PROSER2, PRPF19, PRPF40B, PRR13, PRSS16, PRSS22, PRX, PSENEN, PSPC1, PSTPIP1, PTGIR, PTK2, PTK2B, PTK6, PTPN3, PTPN6, PTPRB, PTPRR, PTPRS, PTTG1IP, PVR, PWP2, PXK, PYGM, QPCT, QSOX2, RAB11FIP4, RAB17, RAB32, RAB37, RAB3IP, RAB4A, RAB4B, RABGAP1L, RAD17, RALGDS, RANBP10, RAPGEF1, RAPGEF5, RASGRF1, RASGRP2, RASIP1, RASL10A, RASL11B, RBKS, RBL2, RBMX2, RDH16, RDM1, RELB, RELL2, REPS2, RGS10, RGS14, RGS16, RGS9, RHBDD1, RHBDF2, RHEBL1, RHOF, RHOV, RHPN1, RHPN2, RIMS2, RIPK2, RIPPLY3, RLN2, RMP64, RND1, RNF125, RNF144B, RNF19B, ROBO1, ROBO3, ROBO4, ROPN1L, ROR1, RPL10, RPS25, RPS6KL1, RPSA, RPUSD3, RRAD, RRAGD, RSPH1, S100A8, S100A9, SAA1, SAA2, SAA4, SALL4, SAMD4A, SARS2, SAV1, SBSN, SCARF1, SCD, SCG5, SCX, SDC4, SDR42E1, SDS, SEMA7A, SENP6, SERPINA1, SERPINB1, SERPINB7, SESN2, SETD4, SEZ6L2, SFXN4, SGMS2, SGPP2, SH2D2A, SH2D3A, SH2D5, SH3GL3, SH3RF3, SHKBP1, SHMT2, SHROOM3, SIDT1, SIGLEC15, SIM2, SINHCAF, SIPA1, SIPA1L1, SIPA1L3, SIRT4, SIX4, SLAIN1, SLC12A4, SLC15A3, SLC19A2, SLC1A4, SLC22A15, SLC25A37, SLC27A2, SLC27A3, SLC28A3, SLC29A2, SLC2A6, SLC35D2, SLC35G2, SLC37A1, SLC37A2, SLC39A11, SLC41A2, SLC43A1, SLC52A1, SLC52A3, SLC6A12, SLC6A15, SLC7A6OS, SLC7A7, SLCO1B3, SLCO2A1, SLCO4A1, SLFN5, SMAP2, SMARCD2, SMCO4, SMG9, SMIM29, SMPDL3B, SMURF2, SNAI3, SNAP23, SOCS2, SOD2, SON, SORBS1, SORL1, SORT1, SOX15, SP100, SP140, SPAG9, SPATA17, SPATA6L, SPATC1L, SPG11, SPINT1, SPINT2, SPNS3, SPTLC2, SRCIN1, SREBF1, SREBF2, SRGAP1, SSH3, SSU72, ST6GAL1, ST6GALNAC5, STAP2, STARD10, STARD4, STAT3, STAT5A, STEAP1, STK10, STK4, STOML1, STX7, SUPT3H, SUPT5H, SUSD1, SYCP2L, SYNE4, SYNGR3, SYNRG, SYT17, SYTL1, SYTL3, TAF1A, TAF1D, TAF4B, TAFA4, TAP1, TAPBP, TAS2R10, TBCB, TBCCD1, TBXA2R, TDRKH, TERF2, TERT, TES, TFB1M, TFCP2L1, TFF2, TGFB2, TGFBR3, TGIF2, TGM2, THAP11, THSD1, TIMM50, TINAGL1, TJP3, TLR2, TMC4, TMC6, TMC8, TMCO6, TMEFF1, TMEM102, TMEM117, TMEM121, TMEM132A, TMEM135, TMEM147, TMEM154, TMEM170A, TMEM171, TMEM187, TMEM204, TMEM229B, TMEM25, TMEM42, TMEM54, TMEM61, TMEM71, TMEM91, TMEM92, TMIGD2, TMPRSS3, TMT1B, TNC, TNF, TNFRSF14, TNFRSF25, TNFRSF9, TOM1L1, TOMM40, TP53TG3, TP63, TPCN1, TPM1, TRADD, TRAF1, TRAF2, TRAM1L1, TRANK1, TRAPPC6A, TRAPPC9, TRIB3, TRIM29, TRIM34, TRIM37, TRIM59, TRIM6, TRIM65, TRIO, TRMT11, TRPM2, TRPV1, TSC22D3, TSEN54, TSLIG3C, TSNAXIP1, TSPAN15, TTBK2, TTC17, TTC9, TTC9B, TTLL1, TTLL4, TUBB2B, TUBE1, TUBGCP3, TUFT1, TXNIP, TXNL4B, U2AF1L4, UACA, UBE2E2, UGCG, UGGT2, ULK2, UNC13D, UNC5B, UPF3A, URI1, USB1, USP31, USP32, USP36, USP43, USP6NL, UST, UTP14A, VAC14, VAMP5, VLDLR, VMAC, VNN1, VPS28, VSTM2L, VXN, WBP2, WDR59, WDR97, WFDC2, WNT10A, WNT4, WNT5B, WNT7A, WRAP73, WRNIP1, WTIP, XAGE1A, XRCC1, XYLT2, YAP1, YARS1, YIF1B, YWHAE, ZBTB10, ZBTB20, ZBTB46, ZDHHC13, ZDHHC9, ZFHX3, ZFP1, ZMIZ2, ZNF112, ZNF165, ZNF185, ZNF215, ZNF222, ZNF223, ZNF224, ZNF225, ZNF226, ZNF23, ZNF230, ZNF234, ZNF260, ZNF277, ZNF283, ZNF284, ZNF285, ZNF296, ZNF30, ZNF302, ZNF34, ZNF345, ZNF383, ZNF419, ZNF420, ZNF449, ZNF45, ZNF461, ZNF507, ZNF513, ZNF516, ZNF529, ZNF567, ZNF571, ZNF573, ZNF585A, ZNF585B, ZNF587, ZNF780B, ZNF790, ZNF875, ZNF883, ZNRF1, ZP3, ZSCAN12, ZSWIM7

Column: pone.0123979.s002.xlsx-Down_shpkp3-2-GeneSymbol
Genes (1185): AADAT, ABCB6, ABCC1, ABCC2, ABCG2, ABHD12, ABHD14A, ABHD5, ABI3BP, ACOT11, ACOX2, ACSS1, ACYP2, ADAM12, ADAM21, ADAMTS15, ADAMTS2, ADD2, ADGRL2, ADIRF, ADISSP, ADORA1, ADSS1, ADSS2, AGGF1, AHI1, AHNAK2, AHR, AIFM2, AK5, AK9, AKR1B1, AKR1B10, AKR1C1, AKR1C3, AKT1, ALCAM, ALDH3A2, ALG1, ALG13, ALG14, AMDHD2, AMMECR1, AMOTL1, ANG, ANGPT1, ANGPTL4, ANK1, ANK3, ANKEF1, ANKMY2, ANKRD44, ANTXR1, ANTXR2, ANXA10, AOPEP, AOX1, AP1S2, AP1S3, AP5S1, APOBEC3B, APOBEC3D, APOBEC3F, APOBEC4, APOL2, APOM, AR, ARB2A, AREG, ARFGAP3, ARHGAP18, ARHGAP25, ARHGAP28, ARHGEF15, ARHGEF9, ARID5B, ARL4C, ARL6IP5, ASF1A, ASPH, ASTN2, ATF5, ATMIN, ATOH8, ATP10D, ATP2B4, ATP6V0E2, AVPI1, B4GALNT1, BACE1, BAMBI, BAZ2B, BCCIP, BCL2, BCL6, BDH2, BDKRB1, BDKRB2, BDNF, BEND7, BEX3, BFSP1, BHLHE41, BICC1, BID, BIN1, BIRC7, BMAL1, BMERB1, BMP4, BNC2, BNIP3, BOK, BRF1, BRI3, BST2, BTBD3, BTBD6, BTBD7, BTC, BZW1, C10orf90, C12orf57, C1GALT1, C1GALT1C1, C1QTNF2, C1R, C1S, C1orf21, C1orf53, C20orf141, C3, C6orf141, CA12, CA5B, CA9, CACNA1F, CACNA2D3, CALHM1, CAMK2D, CAPN15, CAPSL, CARD19, CASP2, CASQ1, CAT, CBLB, CBX2, CBX6, CCDC126, CCDC190, CCDC80, CCDC88A, CCDC88B, CCKBR, CCL26, CCND3, CCNQ, CD109, CD14, CD24, CD276, CD36, CD55, CD58, CD83, CDC25B, CDC42, CDC42SE1, CDC42SE2, CDH24, CDK14, CDK5, CDKN2C, CDON, CEMIP2, CEMP1, CENPB, CENPI, CENPM, CENPO, CEP162, CEP70, CEP85L, CEP97, CERCAM, CERK, CFAP251, CFD, CFI, CHCHD10, CHMP4B, CHN1, CITED2, CLCF1, CLEC11A, CLEC2B, CLN3, CLSPN, CLU, CMBL, CNIH3, CNN3, CNOT7, CNRIP1, CNTLN, CNTNAP3, COA6, COL12A1, COL3A1, COL4A5, COL5A2, COL8A1, COL9A3, COPB2, COX11, COX20, CPA3, CPA4, CPEB4, CPNE8, CPQ, CPS1, CPT1A, CPZ, CRACD, CRIP1, CRYBA2, CRYBB2, CSF1, CSGALNACT1, CSPG4, CST3, CST5, CTSA, CTSC, CTSD, CTSL, CTSZ, CUL4B, CXXC5, CYB561A3, CYB5R2, CYBRD1, CYP1A1, CYP20A1, CYP26B1, CYP27C1, CYP39A1, CYP4X1, DAAM1, DAB2IP, DAW1, DCK, DCLK2, DECR2, DEPTOR, DGAT2, DGKG, DHRS9, DIO2, DISP1, DIXDC1, DKK1, DKK3, DLX1, DLX2, DMD, DNAH11, DNER, DOCK10, DOCK11, DPP9, DPY19L1, DPYD, DPYSL3, DPYSL5, DRC8, DRD2, DSEL, DST, DSTN, DUSP19, DUSP4, DYNLT3, DYRK3, DZIP1L, DZIP3, E2F1, E2F7, ECM1, EDIL3, EEF1A2, EEIG1, EFEMP1, EHD3, EID1, EID3, EIF2A, EIF2AK1, EIF4EBP2, EIF5, EIF5A2, ELAPOR1, ELFN2, EML1, EMP1, EMP2, EMP3, ENOX1, ENPP2, ENPP4, EPB41L1, EPGN, EPHA4, EPHX1, EPS8, ERC2, ERCC8, EREG, ERG, ERGIC1, ETFB, ETFDH, ETV1, EVA1A, EVA1C, EXTL2, EYA4, F2RL2, FAABTP, FAIM, FAM110A, FAM111B, FAM114A1, FAM13A, FAM13B, FAM149B1, FAM20B, FAM43A, FAM81A, FANCB, FAT4, FBLN1, FBLN2, FBN1, FBXL17, FBXO11, FBXO9, FBXW10B, FECH, FGF2, FGFR1, FGFR1OP2, FGFRL1, FITM2, FKBP11, FKBP5, FKBP7, FMN2, FN1, FOXA1, FOXF1, FOXM1, FOXN3, FOXQ1, FOXRED2, FPR1, FRMD5, FSTL3, FTL, FUNDC1, FYB1, FYN, FZD1, FZD10, GABPB2, GALNT10, GAREM1, GAS1, GAS2L1, GASK1B, GATA6, GATD1, GBA1, GCLC, GCLM, GCNT1, GCNT3, GEM, GLA, GLCCI1, GLCE, GLI2, GLIS1, GLP2R, GLRX, GLS, GMFB, GMPR, GNAI1, GNAL, GNAZ, GNG11, GNG12, GPAM, GPATCH11, GPATCH2, GPC1, GPER1, GPNMB, GPR161, GPR183, GPR37, GPR87, GPRASP2, GPRASP3, GPRC5A, GPRC5C, GRAMD1B, GRIN1, GRK3, GRM6, GSG1, GSN, GSR, GSTM3, GSTT2, GTF2I, GTPBP8, GTSE1, GUCY1A2, GULP1, GXYLT2, H1-2, H2AC4, H2AC6, H2BC12, H2BC13, H2BC14, H2BC21, H3C4, H3C7, H4C12, HACD1, HBG2, HCCS, HDAC4, HDAC9, HECW2, HERC4, HEXIM2, HFE, HHIPL2, HMGB3, HMOX1, HNRNPA0, HNRNPA3, HOXA13, HOXA3, HOXA4, HOXA9, HOXC10, HOXC13, HPCA, HPCAL1, HPSE, HRCT1, HS6ST3, HSD17B1, HSD17B11, HSPA2, HTATIP2, HTRA1, HTRA3, HUS1, IBTK, ICMT, ID1, ID2, ID3, IDH2, IDS, IER3IP1, IER5L, IFI27, IFI27L2, IFI44, IFI44L, IFIT1, IFIT2, IFIT3, IFNLR1, IFT70A, IGFBP1, IGFBP2, IGFBP3, IGFBP4, IGFBP6, IGFL2, IKBIP, IKZF2, IL11, IL11RA, IL13RA1, IL15, IL17D, IL17RA, IL18, IL1R1, IL1RAP, IL20RB, IL22RA1, IL7R, IMPA2, INF2, ING3, INKA2, IQSEC2, IRS1, ISCA1, ISG15, ISG20, ITGA1, ITGA11, ITGA4, ITGB8, ITGBL1, ITPR1, JADE2, KANK1, KANK2, KANK4, KATNAL1, KBTBD7, KCNAB2, KCNB1, KCNMA1, KCNMB1, KCNN4, KCTD1, KIAA0319, KIF11, KIF16B, KIF3B, KIRREL3, KITLG, KLF9, KLRG1, KRT10, LAMA4, LAMB2, LAMP2, LCMT2, LEPR, LFNG, LGALS12, LGALS3, LGALS8, LGALSL, LGI2, LHFPL2, LHFPL6, LIFR, LIPH, LIPI, LMO1, LNPK, LOX, LPAR6, LPCAT1, LRCH3, LRRC1, LRRC20, LRRC28, LSM7, LTO1, LYPD1, LYPD3, LYPD6, LYSMD4, LZTS1, MAFB, MAGI3, MAL2, MALL, MAN2C1, MAP2, MAP2K6, MAPRE2, MAPRE3, MAPT, MBD2, MBNL1, MBOAT2, MCC, MCFD2, MCM8, MCTS1, MDFIC, MDGA1, MDH1B, MED13L, MEF2B, MEGF6, MEGF9, MEIS2, METAP1D, MEX3B, MFSD1, MFSD12, MGST3, MICAL3, MICALL1, MICALL2, MID1, MLLT11, MLLT3, MMP16, MMP19, MMP3, MOB3C, MRPL40, MSC, MSL3, MSRA, MSX1, MT-CO1, MT-CYB, MT-ND1, MTPN, MUC1, MYEOV, MYO5B, MYOM3, MYPN, NAA40, NACC2, NAGK, NAP1L5, NAV1, NAV2, NBEA, NCF1, NCOA7, NDRG2, NDUFA6, NDUFB1, NEBL, NECAB3, NEIL3, NEK11, NEK7, NEXN, NFIC, NHS, NINJ1, NMNAT2, NMU, NOL4L, NOS1AP, NPR3, NQO1, NR0B1, NR0B2, NR2F1, NR2F2, NR3C1, NRCAM, NRDE2, NRGN, NRP1, NRP2, NTN4, NXNL2, NXPE3, OASL, OFD1, OLFML2A, OLFML2B, OR2T3, OSGIN1, OSGIN2, OSTM1, OTUD1, OTUD7B, P2RX6, P3H2, PAGR1, PANX2, PAPPA, PAPSS2, PAQR5, PAQR7, PAQR9, PARD6G, PARP3, PBX1, PCDH7, PCDH9, PCGF3, PCLAF, PCNA, PCSK1, PDE4B, PDE4DIP, PDE7B, PDGFA, PDGFRB, PDSS2, PDXP, PDZRN3, PEG10, PELI2, PER3, PEX11A, PFKFB4, PFN2, PGAP1, PGBD3, PGM2L1, PGRMC1, PHETA1, PHF19, PHTF2, PID1, PIGG, PIH1D2, PIK3R2, PIK3R3, PIMREG, PIP4P2, PIR, PITPNM3, PJVK, PKD2, PKIB, PKP3, PLA2G4A, PLAAT2, PLAAT4, PLAGL1, PLAT, PLCD4, PLCE1, PLCG2, PLEC, PLEKHA2, PLEKHA4, PLEKHA6, PLIN4, PLOD2, PLP1, PLPP4, PLPPR2, PLXNA2, PMM1, PMP22, PMVK, POLE4, POLR3H, PON2, POP1, POR, POU3F4, PPARG, PPARGC1A, PPM1F, PPP1R1C, PPP1R3C, PPP1R3F, PPP2R5C, PPP3CA, PPP4R3B, PPTC7, PRDM11, PREPL, PREX1, PRG4, PRICKLE2, PRKAA2, PRKACB, PRKACG, PRKAR1B, PRKCA, PRM3, PROCR, PRPS2, PRR15, PRR16, PRR19, PRRX2, PRSS12, PRSS23, PRUNE2, PSCA, PSD4, PSG4, PSG6, PSG7, PSG8, PSG9, PTGER2, PTGFR, PTGR1, PTGS2, PTN, PTPN13, PTPRN2, PTPRS, RAB18, RAB22A, RAB23, RAB27B, RAB30, RAB35, RAB36, RAB38, RAB3D, RAB5IF, RAB7B, RAB8B, RAB9A, RABL3, RALGAPA2, RAMP1, RAP1GAP, RASL11A, RASSF8, RBM19, RBMS3, RBP1, RBP4, RCAN1, RCAN2, RCBTB2, RDH10, REEP1, RETREG1, RETREG2, RFX2, RFX7, RGL1, RGS12, RGS22, RGS4, RHOB, RHOBTB2, RHOBTB3, RICTOR, RIN1, RIN2, RMDN2, RNASE4, RND2, RND3, RNF130, RNF217, RNF24, RNF43, RNFT2, RP1L1, RPL39L, RPL7L1, RRM2, RTF2, RTKN2, RTL6, RWDD4, RXRA, S100A2, S100P, SALL2, SAMD11, SAMD9, SAP30, SAXO6, SCAMP5, SCARA3, SCARA5, SCCPDH, SCD5, SCG2, SCNN1A, SDC2, SDK1, SECTM1, SEMA3A, SEMA3B, SEMA3C, SEMA3D, SEMA3F, SEPHS1, SERPINB5, SERPINE1, SERPINE2, SESN1, SETBP1, SETD7, SFRP1, SFXN5, SGCB, SGK1, SGO1, SH2B3, SH3BGRL, SH3BP5, SH3TC1, SHANK3, SHBG, SHC1, SHC3, SHISA2, SHISAL1, SHROOM1, SIPA1L2, SIX2, SKI, SLC12A2, SLC12A7, SLC12A8, SLC16A14, SLC16A3, SLC16A6, SLC16A8, SLC1A1, SLC20A1, SLC22A4, SLC23A2, SLC25A21, SLC25A46, SLC2A13, SLC30A1, SLC35D1, SLC35G1, SLC39A2, SLC39A6, SLC39A9, SLC44A1, SLC47A1, SLC47A2, SLC49A4, SLC66A3, SLC7A11, SLC8A1, SLIT2, SLITRK6, SMAD6, SMARCD3, SMIM14, SMOX, SMPDL3A, SMPX, SNCA, SNN, SNX16, SNX5, SOCS5, SOST, SOX12, SOX4, SPC24, SPDL1, SPDYE1, SPIN1, SPINK5, SPOCD1, SPOCK1, SPOCK2, SPRY1, SPRY2, SPSB1, SPTLC3, SPTSSA, SRGN, SRPX, SRRT, SRSF1, SRXN1, SSU72, ST3GAL1, ST3GAL4, ST6GALNAC6, ST8SIA6, STAC, STAG1, STAG3, STAMBPL1, STARD8, STAT1, STAT4, STAU2, STC1, STIM2, STK17A, STK17B, STK32A, STOM, STPG1, STRA6, STX16, STX1A, STX2, SULT1A1, SULT1A2, SULT1A4, SUSD2, SUSD5, SVEP1, SWI5, SYAP1, SYCP1, SYDE1, SYNC, SYNE1, SYNGR1, SYNM, SYT15, SYTL2, TACSTD2, TAF13, TBC1D2, TBC1D8B, TBC1D9, TBL1X, TBL1Y, TBX10, TBX18, TBX3, TCAIM, TCEAL1, TCEAL2, TCEAL4, TCEAL9, TCF19, TCF4, TCF7L2, TEF, TENT5A, TEX36, TFEB, TFPI, TGFB2, TGFB3, TGFBR2, TGOLN2, THBD, THOC5, TIA1, TIGD2, TIMP1, TIMP3, TIMP4, TLE4, TLE6, TLN2, TLR4, TM4SF1, TMED4, TMED5, TMEM106B, TMEM121B, TMEM14A, TMEM158, TMEM201, TMEM217, TMEM255A, TMEM263, TMEM270, TMEM37, TMEM38A, TMEM62, TMEM63A, TMEM64, TMPRSS5, TMT1A, TMTC1, TMX4, TNFAIP8, TNFRSF11B, TNFRSF1A, TNFRSF21, TNFSF10, TNFSF9, TNIK, TNPO1, TNRC6B, TNS2, TNS4, TOB1, TOE1, TOPORS, TOR3A, TP53I3, TPM1, TPRG1L, TPST1, TRAM2, TRIB2, TRIM16, TRIM62, TRIM69, TRIM7, TRIOBP, TRMO, TRMT6, TRMU, TRPC4, TRPM4, TSKU, TSN, TSPAN12, TSPAN2, TTC28, TTLL7, TTPAL, TUSC1, TWIST1, TWIST2, TXNDC15, TYSND1, UBE2E3, UBE2L3, UBR7, UBTD2, UBXN8, UFD1, UGDH, UGT1A6, UGT1A8, UGT2B15, UQCR10, USP12, USP40, VAMP1, VANGL1, VAV3, VCF2, VCX, VCX2, VCX3A, VIM, VIPR1, VIT, VPS13A, VPS4B, VPS50, VSIR, WDR25, WNT5A, WSB2, WWTR1, XPNPEP3, XYLB, ZBTB33, ZBTB38, ZBTB8A, ZC2HC1C, ZC3H7B, ZC3HAV1, ZCCHC24, ZDHHC14, ZEB2, ZFHX4, ZFP36L2, ZFYVE16, ZFYVE28, ZMPSTE24, ZNF174, ZNF219, ZNF365, ZNF436, ZNF469, ZNF488, ZNF521, ZNF556, ZNF618, ZNF69, ZNF704, ZP1, ZRANB3, ZSCAN20, ZSCAN31, ZSWIM5, ZWINT

Column: pone.0123979.s003.xlsx-Up-GeneSymbol
Caption: classification of the altered genes upon PKP3 loss are shown in S1A Fig and **S3 Table**  Alterations in gene expression upon PKP3 knockdown in HCT116 cells and functional classification of the altered genes.Compiled data with complete dataset, differentially expressed genes and functional classification of altered genes observed upon PKP3 knockdown in HCT116 cell line.(XLSX)  Click here for additional data file
Genes (329): A2M, ABCA12, ACOX2, ACP2, ACP3, ADGRF1, AFAP1L2, AGFG2, AKAP12, ALOX5, AMPD2, ANK2, ANKFY1, ANKRD22, ANKRD35, AOPEP, APOBEC3B, APOBEC3D, ARHGAP9, ARPC1B, ARPC4, ASB8, ATP6V0A4, ATXN7L1, B3GNT3, B4GALNT3, BAZ2A, BCL11A, BEX5, BOD1, BRCC3, BRI3, BST2, BTN3A3, C1QTNF2, CA9, CACNG2, CAGE1, CAMK2B, CAMKMT, CAPN12, CARD14, CASP4, CASP5, CAST, CCDC107, CCDC80, CCKBR, CCNL1, CCPG1, CD68, CD86, CDC42, CDH16, CEACAM19, CGNL1, CHRNA4, CLASRP, CLDN12, CLDN3, CLDN7, CLIC5, CNDP1, CNTLN, CNTNAP5, COL17A1, CORO6, CPA4, CR2, CSF2RA, CYP24A1, CYTH3, DACT3, DAPK3, DAPL1, DAPP1, DDI2, DEPDC5, DHRS9, DIRAS3, DNAJC1, DPH6, DST, DUSP23, DUSP26, ECPAS, EEF2, EFCC1, EGFR, EGLN1, EGR4, EHF, EID3, ELAPOR1, ELF5, EML2, EMP1, ENSA, EPB41L4B, EPHA1, EPN3, ERBB3, ERP27, ETV7, EVL, EXO5, F2RL1, F2RL2, FABP6, FAM110D, FBXO34, FEM1C, FGF1, FNDC3B, FPGS, FPR1, FUS, FUT3, FXYD4, GALNT5, GASK1B, GBP2, GBP3, GBP5, GDPD3, GFAP, GGT7, GHITM, GHRL, GIP, GNA15, GOLT1A, GON4L, GPAM, GPD1, GPR132, GPR139, GPR35, GPR87, GPRC5D, GRHL1, GRHL3, GRXCR2, GUCA1B, HACD2, HEMK1, HLA-DMA, HLA-DOB, HMGA2, IFI35, IFI44, IFT74, IGFL2, IKBKB, IKBKE, IL17RC, IL18, IL4R, IQSEC2, IRAG1, ITGAX, KCNAB3, KCNB1, KCNK3, KDM4B, KHSRP, KIF9, KLHL41, KLRC4, KMO, KRT23, KRT32, KRT7, KRTAP1-1, KRTAP2-4, KRTAP22-1, KYNU, LACC1, LAMA4, LAMP1, LBH, LGSN, LIG1, LIPG, LIPH, LIX1, LOC102724197, LRRC2, LY96, MAGED2, MAMDC2, MAN2B1, MAPKAP1, ME3, MED27, MGLL, MMP19, MMP7, MPIG6B, MRO, MROH6, MSX2, MUC20, MYBPH, MYH13, MYO1A, MYPN, NAV2, NECTIN4, NEK10, NFKBIB, NHLRC1, NOSTRIN, NPHS2, NR4A2, NR4A3, NRN1L, NUCLEOLIN, NUDT16, OPLAH, OR10G2, OR13G1, PACRGL, PAH, PAQR6, PCDH19, PHF8, PIF1, PIP5K1A, PKD1L2, PKIB, PLEKHS1, PODXL2, PRKAA2, PRKAG1, PROS1, PRPF19, PRR15L, PRSS55, PTP4A1, PTPRQ, PTPRR, QTRT1, RAET1E, RALGDS, REEP3, RETSAT, RFLNA, RHOV, RLBP1, RNASE6, RNF128, RNF170, RNF25, RSPH9, SACK1B, SAMD9, SBSN, SCG3, SCGB2A2, SDCBP2, SDF2L1, SDHC, SEC14L1, SEC31B, SECTM1, SEMA3A, SEMA3D, SEMA3E, SGSM3, SIGLEC14, SLAMF7, SLC1A3, SLC26A1, SLC2A5, SLC34A1, SLC39A7, SLC46A3, SLPI, SOCS1, SPINK13, SPRR1A, SPRR3, SRGAP1, SRGAP2, SRSF5, STK16, SV2B, SYNE1, TACSTD2, TAOK2, TCN1, TGFB2, TGFBI, THRB, TMED9, TMEM33, TMEM40, TMEM87B, TMPRSS11E, TMPRSS13, TMPRSS4, TMPRSS9, TMTC2, TNIK, TNIP2, TPRG1, TRANK1, TRIB1, TSPAN8, TTC28, TUBAL3, U2AF1, UTRN, VPS18, VPS29, WHR1, WLS, YAP1, YPEL2, ZAR1, ZBTB6, ZFP36L2, ZFYVE9, ZNF182, ZNF365, ZNF665, ZNF697, ZNF783

Column: pone.0123979.s003.xlsx-Down-GeneSymbol
Genes (236): ABCA1, ABHD1, ACSBG1, ACTN4, ALDH2, ALPG, ANK1, ANTXR2, AP1S1, APH1A, ARHGAP29, ARL6IP5, ASAP1, ASIP, ATAT1, ATG3, ATP11C, ATP8B3, ATXN3, AXIN2, B3GAT1, B4GALT6, BAMBI, BCL2L1, BCL6, BDNF, CALB1, CALCR, CAPN15, CASP2, CCAR2, CCDC83, CCDC88A, CCN5, CCNJ, CCT5, CD33, CEBPA, CEMIP2, CHST1, CHST4, CPLX1, CPT1A, CREB3L3, CREB5, CREBZF, CSTF2T, CTSZ, DAPK1, DBNDD2, DCAF7, DHRS2, DHX8, DLGAP4, DLX1, DLX2, DNAH2, DOC2B, DPEP1, DPP4, DPPA2, DPY19L3, EHBP1, EIF1AX, ENY2, EPB41L4A, EPHA2, ERI2, EYA3, F2, FAM111B, FBXL17, FCRLB, FGF19, FOSL1, FOXA2, G2E3, GAB2, GAGE7, GART, GATB, GCNT3, GH2, GLI2, GNE, GOLT1B, GRM2, GTF2E1, HAPLN4, HBA1, HBA2, HBG1, HBG2, HCAR3, HDC, HIPK1, HKDC1, HNF1B, HNRNPUL2, HOXB8, HPD, HPS1, IFT81, IGF2BP3, JAM2, KALRN, KAT2B, KIF18A, KIF24, KLF5, KRT36, KRTAP4-11, KRTAP4-7, L1CAM, LARGE1, LDLRAD4, LENG8, LGALS7, LONRF3, LOXL2, LOXL4, LRRC8B, LSP1, LST1, MAP3K13, MAPK4, MAPK8IP1, MB, MCAM, MED6, MEIOB, MEX3B, MEX3D, MGARP, MIEF1, MISP, MLC1, MMP10, MNS1, MRPL46, MRS2, MTMR1, MZT2B, NEUROG1, NFE2L2, NFIB, NKX1-2, NLRP4, NR2F1, NRP2, NRXN2, NUPR1, OLFM1, OPHN1, OR1D2, OSR1, OTC, PBX2, PCNX4, PDZD8, PEX11B, PGK1, PIMREG, PKP3, PLAU, PODNL1, PPP3R1, PRKCQ, PROSER2, PSG2, PTPN23, QKI, RABEP1, RASA1, RASEF, RBM24, RFXAP, RGS2, RGS5, RNF144A, RPRM, RSPO1, S100A16, S100A5, SAMD3, SAMD5, SCARA5, SCARF2, SELENBP1, SEPSECS, SETX, SH2B3, SH2D6, SIX1, SLC6A17, SLC6A20, SLC7A1, SMC4, SMCO2, SNX13, SOX8, SPARC, SPOCK1, SPRED1, SSTR5, SSU72, STMN3, STXBP6, SUSD2, SVOP, TAPBP, TCL1B, TM9SF3, TMEM217, TNFRSF6B, TNS4, TNXB, TPRG1L, TUG1, UBE2J2, UTS2B, VIM, VPS4A, WNT11, YPEL2, ZC3H7B, ZFP37, ZFP42, ZMAT1, ZNF160, ZNF177, ZNF230, ZNF311, ZNF354A, ZNF627, ZRANB3
